Gene lists read by software from the paper's tables and supplementary files (Rummagene). Names were converted to human gene symbols, whatever the organism studied; row order is not kept.

Genes (6): KRT4 KRT7 KRT1 KRT3 KRT5 KRT9
Column: main.nxml--Item
Caption: at >70 °C can destroy coronavirus and that bleach is effective against coronavirus (64.3%) (**Table 2**)  Food safety knowledge of consumers in Indonesia and Malaysia during COVID-19 (n = 987)K1K2K3K4K5K6K7K8K9

Paper: PMC9159731
